Paper: PMC6150944
Source: Rummagene, which extracts columns of genes from supplementary tables. Genes are given as human symbols even where the study used another organism, and not in the table's order.

Column: mmc1.docx-2-16S_rDNA_restriction_pattern
Genes (6): KRT31, KRT34, KRT35, KRT36, KRT37, KRT38
